Source: Rummagene, which extracts columns of genes from supplementary tables. Genes are given as human symbols even where the study used another organism, and not in the table's order.

Genes (24): ALK, APC, ATM, CSF1R, EGFR, ERBB4, FGFR3, FLT3, JAK2, KDR, KIT, KRAS, MET, NPM1, PDGFRA, PIK3CA, PTEN, PTPN11, RET, SMAD4, SMARCB1, SMO, STK11, TP53
Column: NIHMS1887296-supplement-4.xlsx-Supplementary_Table3_04062022-Unnamed_1
Caption: tumors could be made based on these genetic alterations assessed in bulk (Figure S3D; **Table S4**)

Genes (44): ADAM10, AIF1, APOE, APP, BACE1, BDNF, CD14, CD163, CD40, CD68, CHI3L1, DCX, EGFR, ENTPD1, FUS, GFAP, IDE, IDH1, IGFBP2, IQGAP2, KLK1, LRRK2, MAP2, MAPT, MBP, MGMT, MMP9, NEFL, NRGN, P2RX7, PECAM1, PINK1, PSEN1, PTPRC, S100B, SIRT2, SYP, TARDBP, TH, TMEM119, UBB, VEGFA, VIM, VSNL1
Column: NIHMS1887296-supplement-2.xlsx-Suppl_Table2-Supplemental_Table_2_Digital_spatial_profiling_protein_expression_Normalized_expression_values_are_shown
Caption: DSP for 79 protein markers associated with GBM biology, neurobiology, and immunology (Figure 2C; **Table S2**)

Paper: PMC10114292
